Paper: PMC4237002
Source: Rummagene, which extracts columns of genes from supplementary tables. Genes are given as human symbols even where the study used another organism, and not in the table's order.

Column: v1.xml-Extended_Data_Table_2-18_genes_with_recurrent_nonsynonymous_de_novos_mutations_p_0_0314
Genes (18): ADGRL2, AK9, ARFGEF3, BAIAP2, CD14, HSPA8, HUWE1, KIF18A, MUC6, NIPAL3, NLRC5, PHC2, PHF7, PIK3C2B, PSPC1, RYR3, SAMTOR, TAF13
